Paper: PMC7335407
Gene lists read by software from the paper's tables and supplementary files (Rummagene). Names were converted to human gene symbols, whatever the organism studied; row order is not kept.

Column: BMRI2020-8107478.nxml--Description
Caption: negative or weak correlation (Figure 8). Similar results were found in the GEPIA database (**Table 1**)  Correlation analysis of CDH11 expression and the gene markers of macrophages in the GEPIA databaseNormalRTAMsTGFB1CXCL12MMP2M1 phenotypeTNFCD80CD83M2 phenotypeIL1R1CD163MRC1
Genes (9): CD163, CD80, CD83, CXCL12, IL1R1, MMP2, MRC1, TGFB1, TNF
